Source: Rummagene, which extracts columns of genes from supplementary tables. Genes are given as human symbols even where the study used another organism, and not in the table's order.

Genes (97): LRIG1, BEST3, DGKB, CDKN1A, UST, AGBL4, ARHGAP10, DNAH10, SSPN, GJA5, ZFHX3, CAV1, EPHA3, MYO18B, GNB4, AOPEP, RPS2, SPATS2L, ATXN1, KCNH2, WDR1, PAK2, GOSR2, ZNF462, KDM1B, NKX2-5, GYPC, CAND2, DPF3, CASQ2, PPFIA4, UBE4B, AKAP6, NAV2, SYNPO2L, CASZ1, THRB, RBM20, XXYLT1, CREB5, USP3, LRMDA, COG5, PKP2, NUCKS1, SLC35F1, CUL4A, MAPT, GOPC, CAMK2D, MEX3C, HAND2, TTN, ASAH1, MYOCD, PHLDB2, NEURL1, TUBA8, SYNE2, ZPBP2, FBRSL1, HIP1R, SLC9B1, SIRT1, KCNN2, TBX5, ARMH3, CYTH1, PSMB7, OPN1SW, LHX3, KIF3C, SLIT3, SCMH1, MBD5, GCOM1, ERBB4, REEP3, MYH7, GTF2I, CEP68, SNRNP27, C1orf185, FBXO32, KCNJ5, XPO1, PPP2R3A, SUN1, SMAD7, CDK6, PTK2, IGF1R, NACA, SCN10A, XPO7, FRMD4B, KCND3
Column: zwae270_supplementary_data.docx-1-Nearest_Gene_s

Paper: PMC11663482
